Gene lists read by software from the paper's tables and supplementary files (Rummagene). Names were converted to human gene symbols, whatever the organism studied; row order is not kept.

Genes (10): ANXA6, CNPY2, H3C1, MAPRE1, RAB11A, RAB11B, SEC11A, TPM1, TUBB3, VAMP3
Column: oncotarget-09-24291.nxml--Official_Symbol
Caption: determine differences between their protein expressions (Figure 1 and Table 1). A total of 3,7**2**  List of the candidate proteins selected by shotgun proteomics and semi-quantitative comparisonRAB11ATPM1VAMP3ANXA6CNPY2HIST1H3AMAPRE1RAB11BSEC11ATUBB3

Paper: PMC5966250
